Paper: PMC4937102 (part 2 of 2)
Gene lists read by software from the paper's tables and supplementary files (Rummagene). Names were converted to human gene symbols, whatever the organism studied; row order is not kept.

Column: 12035_2015_9296_MOESM9_ESM.xls-gf_tnf_v_bmp4_UPSTREAM-Upstream_Regulator
Caption: with pathways including control of cell cycle, p53, cancer-related pathways and TNF-related pathways (Table **S8**)  (XLS 2,217 kb)
Genes (630): ABCB6, ABCC8, ABL1, ACKR1, ACKR3, ACLY, ACOX1, ACP1, ACVR1, ADAM10, ADCYAP1, ADORA2A, ADRA1A, ADRA1B, ADRA1D, AFP, AGT, AGTR1, AGTR2, AHR, AIFM1, AK1, AKR1B1, AKT1, ALDH2, ALOX15, ANGPT2, ANXA2, AP2A2, APAF1, APBB1, APC, APP, AQP7, AR, ARF1, ARID1A, ARNT, ASIP, ATAD2, ATF3, ATF4, ATF6B, ATM, ATN1, ATOH1, ATP2A1, ATP2B2, ATP7B, AZGP1, BAD, BAG1, BANP, BAX, BCAP31, BCAS2, BCL2L12, BDNF, BICC1, BIRC5, BMP10, BMP4, BMP6, BMPR1A, BNIP3L, BRAF, BRCA1, BRCA2, BRD2, BRD4, BTK, BUB3, C3, C5, CALCR, CAMK2N2, CAPNS1, CASP2, CAT, CBX3, CCL11, CCN2, CCN5, CCND1, CCNE1, CCNK, CCNL2, CD24, CD28, CD38, CD40, CD40LG, CD44, CDC25B, CDC27, CDK1, CDK2, CDK4, CDK5, CDK5R1, CDK9, CDKN1A, CDKN1C, CDKN2A, CDX1, CETP, CHEK1, CHEK2, CHFR, CHI3L1, CHRM1, CHRM3, CHRNA3, CHUK, CINP, CLDN7, CLOCK, CLTC, CNR1, COL18A1, COMMD1, COPS5, CR1L, CREB1, CRH, CSF1, CSF1R, CSF2, CSF2RB, CSF3, CSK, CTBP1, CTH, CTLA4, CTNNB1, CTSB, CUL1, CUX1, CXCL8, CXCR1, CXCR4, CYB5R4, CYP1A1, CYP1B1, DDB2, DDIT3, DDR1, DDX17, DDX5, DICER1, DKK1, DLL3, DMD, DMTF1, DNMT3B, DYNLL1, DYRK1B, E2F1, E2F2, E2F3, E2F4, E2F5, E2F6, E2F7, E2F8, EGF, EGFR, EGR1, EIF2AK2, EIF2AK3, EIF4E, EIF4G1, EIF4G2, EIF5A, ELAVL1, ELF4, ELK4, ELOVL5, EP300, EP400, EPAS1, EPCAM, EPHB1, EPO, EPOR, ERBB2, ERBB3, ERG, ESR1, ESRRA, ESRRB, ETS1, EWSR1, EZH2, EZR, F2, F2R, FADD, FANCC, FAS, FBXW7, FGF1, FGF2, FGF7, FGFR1, FGFR3, FH, FHIT, FLI1, FLT1, FLT3, FOLR1, FOXC1, FOXM1, FOXO1, FOXO3, FRK, FYN, GABPA, GABPB1, GADD45A, GADD45B, GAST, GCK, GCLC, GCLM, GDF2, GFI1, GFI1B, GH1, GHRL, GIP, GLI2, GNA12, GNA15, GNB5, GNE, GNRH1, GPC1, GPER1, GPI, GPX1, GSK3B, H1-1, H1-6, HDAC1, HDAC4, HDAC5, HGF, HIC1, HIF1A, HIPK2, HMGN1, HNF4A, HOXA5, HOXC6, HRAS, HSF1, HSP90AA1, HSPA9, HTATIP2, HTT, ICMT, ID1, ID2, ID3, IFIH1, IFNA2, IFNAR2, IFNG, IFNGR1, IGF1, IGF1R, IGF2, IGFBP7, IKBKB, IKBKG, IKZF1, IL15, IL17A, IL1A, IL1B, IL2, IL22, IL27, IL3, IL5, IL6, IL6ST, IL7, INS, INSIG1, INSIG2, INSR, IRF1, IRF2, IRF4, IRF7, IRS1, ITGA1, ITGA5, ITGB3, ITK, JAG2, JAK1, JAK2, JARID2, JUNB, KAT2B, KAT5, KCNJ11, KDM4A, KDM5B, KITLG, KLF15, KLF5, KRAS, LAMC1, LATS2, LEPR, LETMD1, LIF, LIN28A, LIPG, LMNA, LMNB1, LNX2, LOX, LTA, LTBP4, LY86, LYL1, MAD1L1, MAD2L1, MAGED1, MAML1, MAP2K1, MAP2K2, MAP2K3, MAP2K4, MAP2K6, MAP2K7, MAP3K1, MAP3K11, MAP3K5, MAPK1, MAPK9, MAPT, MAX, MBD3, MCRS1, MDM2, MDM4, MECOM, MECP2, MED30, MELK, MET, MIB1, MITF, MKNK1, MNT, MSTN, MT1E, MT1H, MT3, MTA2, MTG1, MTOR, MTPN, MUC1, MXI1, MYB, MYBL2, MYC, MYCN, MYOC, MYOD1, NAMPT, NCK1, NCK2, NCOA3, NCOA6, NCSTN, NDUFA13, NEDD9, NELFB, NFE2L2, NFIC, NFIX, NFKB1, NFKB2, NFKBIA, NFYA, NGF, NGFR, NKX2-3, NME1, NMNAT1, NOS2, NOTCH1, NOTCH2, NOTCH4, NQO1, NQO2, NR1I2, NR2C2, NR2E1, NR3C1, NR3C2, NR4A3, NRAS, NRF1, NRG1, NRG2, NRIP1, NRP1, NTRK1, NUAK1, NUCLEOLIN, NUPR1, OGA, OLIG2, OSM, PAX3, PCGF2, PCK1, PDE3A, PDGFRA, PDX1, PER1, PER2, PGR, PHB1, PHF1, PIK3CA, PIK3R1, PIM1, PKD1, PKM, PKNOX1, PLCL1, PLK1, PML, PMP22, POLR2A, POR, POU4F1, PPARA, PPARD, PPARG, PPARGC1A, PPARGC1B, PPM1A, PPM1D, PPP1R15A, PPP2R2A, PPP3CA, PPP5C, PRAME, PRKAG3, PRKCA, PRKCB, PRKCE, PRKCZ, PRKDC, PRKN, PRL, PRNP, PSEN1, PSEN2, PSMB9, PSMD10, PTEN, PTGDS, PTGS2, PTH, PTPN11, PTPRR, PYHIN1, RAC2, RACK1, RAE1, RAF1, RASSF3, RASSF5, RB1, RBCK1, RBL1, RBL2, RCE1, RELA, RELB, RELN, RFFL, RHO, RHOA, RHOB, RICTOR, RING1, RNASEH2B, RND3, RNF187, RNF34, ROCK1, RORA, RPL22, RPS6KB1, RPS6KB2, RTN4, RUVBL1, RUVBL2, RYBP, S100A12, S100A6, S100B, SAT1, SBDS, SCAP, SDC2, SERPIND1, SFRP1, SGPL1, SH3KBP1, SHH, SHOX, SIN3B, SKP2, SLC13A1, SLC29A1, SLC37A4, SLC5A8, SMAD1, SMAD7, SMARCA2, SMARCA4, SMARCB1, SMARCE1, SMOC2, SMURF2, SNAI2, SNRK, SOCS1, SOD1, SOX10, SP1, SPP1, SPRY1, SPRY2, SRC, SREBF1, SREBF2, STAT1, STAT4, STAT5A, STING1, STK11, STK4, SUB1, SUMO3, SYVN1, TAF4, TASP1, TBPL1, TBX2, TCF12, TCF3, TERT, TEX11, TF, TFAM, TFDP1, TFEB, TGFA, TGFB1, TGFB1I1, THBS2, THPO, TIMP4, TLR3, TLR4, TMBIM6, TNF, TNFRSF11A, TNFRSF13B, TNFSF11, TNFSF12, TNFSF13, TOB1, TOP1, TOPORS, TP53, TP53INP1, TP63, TP73, TPPP2, TRADD, TRAF2, TRAF6, TREM1, TRIB3, TRIM24, TRRAP, TSC2, TTC5, TXNRD1, TYMS, UACA, UBE3A, UPF2, USE1, USP11, USP22, VCAN, VCP, VEGFA, VIP, WNT1, WNT3A, WT1, XBP1, YBX1, YEATS4, YY1, YY2, ZAP70, ZBTB16, ZBTB17, ZBTB7A, ZMPSTE24

Column: 12035_2015_9296_MOESM9_ESM.xls-gf_tnf_v_gf_UPSTREAM-Upstream_Regulator
Caption: with pathways including control of cell cycle, p53, cancer-related pathways and TNF-related pathways (Table **S8**)  (XLS 2,217 kb)
Genes (878): A2M, ABCB4, ABCC8, ABL1, ACKR3, ACLY, ACOX1, ACP1, ACVR2A, ACVRL1, ADAM10, ADAM17, ADAMTS9, ADCYAP1, ADD2, ADORA2A, ADRA1A, ADRA1B, ADRA1D, ADRB3, AFP, AGA, AGER, AGO1, AGO2, AGO3, AGO4, AGT, AGTR1, AGTR2, AHR, AKAP13, AKR1B1, AKT1, AKT2, AKT3, ALDH2, ALDH3A1, AMER1, AMH, ANGPT1, ANGPT2, ANGPTL3, ANXA2, AP2A2, APC, APOE, APP, AR, ARAF, ARF1, ARHGAP18, ARHGAP21, ASCL1, ATAD2, ATF2, ATF3, ATF4, ATG7, ATIC, ATM, ATN1, ATP7B, ATP9A, AURKA, BAG1, BANP, BAX, BCAS2, BCL2, BCL2L12, BCL6, BDNF, BECN1, BICC1, BLM, BMI1, BMP10, BMP4, BMP6, BMPR1A, BMPR1B, BNIP3L, BRAF, BRCA1, BRCA2, BRD2, BUB1B, BUB3, C5, CALCA, CALCR, CAMK2A, CAMK2N2, CAMK4, CANX, CASP2, CASP3, CAT, CBX1, CBX3, CBX4, CCL11, CCL2, CCL5, CCN1, CCN2, CCN5, CCNC, CCND1, CCND2, CCND3, CCNE1, CCNK, CCNL2, CCNT1, CCR5, CD14, CD24, CD28, CD38, CD40, CD40LG, CD44, CDC25B, CDC27, CDC42, CDC7, CDH16, CDH5, CDK1, CDK2, CDK2AP1, CDK4, CDK9, CDKN1A, CDKN1C, CDKN2A, CDX1, CEBPA, CEL, CELA2A, CETP, CHEK1, CHEK2, CHFR, CHI3L1, CHRM1, CHRNA3, CHUK, CINP, CIP2A, CLDN2, CLDN7, CLOCK, CLTC, CLU, COL18A1, COL7A1, COMMD1, COPS5, COPS8, CR1L, CRABP2, CREB1, CREB3L4, CREBBP, CREM, CRP, CSDE1, CSF1, CSF1R, CSF2, CSF2RB, CSF3, CTNNB1, CTSS, CUL1, CUL4B, CUX1, CXCL12, CXCL8, CXCR4, CYP1A1, CYP1B1, CYP2C9, CYTH1, CYTH3, DACH1, DBF4B, DCN, DDB1, DDR1, DDX17, DDX20, DDX5, DGAT2, DICER1, DKK1, DMP1, DMTF1, DNAJB4, DNASE2, DNMT3B, DOCK8, DRD2, DYNLL1, E2F1, E2F2, E2F3, E2F4, E2F5, E2F6, E2F7, E2F8, EBI3, EDN1, EEF2K, EGF, EGFR, EGLN1, EGR1, EHHADH, EIF2AK2, EIF2AK3, EIF2B1, EIF3A, EIF4E, EIF4G1, EIF4G2, EIF5A, ELAVL1, ELF4, ELK1, ELK4, ELL, ELOVL5, ENG, EP300, EP400, EPAS1, EPCAM, EPHA2, EPHB1, EPHB4, EPHB6, EPO, ERBB2, ERBB3, ERG, ESR1, ESR2, ESRRA, ETS1, ETV3, ETV5, EWSR1, EZH2, EZR, F10, F2, F2R, F2RL1, F7, FAAH, FADD, FAS, FBXW7, FGF1, FGF13, FGF19, FGF2, FGF4, FGF7, FGF9, FGFR1, FH, FHIT, FKBP1A, FLI1, FLT1, FLT3, FMR1, FN1, FOLR1, FOS, FOXC1, FOXL1, FOXM1, FOXO1, FOXO3, FOXO4, FSHB, FYN, FZD9, FZR1, GABPB1, GABRG2, GAST, GATA2, GCH1, GCK, GCLC, GCLM, GDF2, GDNF, GFI1, GH1, GIP, GJA1, GLI1, GNA12, GNA15, GNE, GNG2, GNRH1, GPC1, GPC3, GPER1, GPX1, GRP, GSK3B, GTF2I, GUSB, H1-1, H1-3, H1-4, H1-6, HBB, HBEGF, HDAC1, HDAC4, HDAC6, HEXIM1, HGF, HIC1, HIF1A, HINT1, HLX, HMGA1, HMGB1, HMOX1, HNF4A, HOXA10, HOXA5, HOXA9, HOXB4, HRAS, HSD11B1, HSD17B4, HSF1, HSP90AA1, HSPA9, HTATIP2, HTT, ICMT, ID2, ID3, IFI16, IFIH1, IFNA2, IFNAR2, IFNG, IFNL1, IFRD1, IGF1, IGF1R, IGF2, IGFBP3, IGFBP7, IHH, IKBKB, IKBKG, IL11, IL15, IL17A, IL18, IL1A, IL1B, IL1RN, IL2, IL22, IL24, IL27, IL3, IL4, IL5, IL6, IL9, ILK, IMPACT, ING1, ING5, INHA, INHBA, INS, INSIG1, INSIG2, INSR, IRF1, IRF2, IRF3, IRF5, IRF7, IRS1, ITGA1, ITGA5, ITGAV, ITGB1, JAG2, JAK1, JAK2, JAK3, JARID2, JUN, JUNB, JUP, KAT2B, KAT5, KCND2, KCNJ11, KDM2B, KDM5B, KHDRBS2, KITLG, KLF15, KLF2, KLF5, KLHL2, KLK4, KRAS, KRT10, KSR1, LAMC1, LAMC2, LATS2, LDLR, LEF1, LEPR, LETMD1, LGALS2, LIF, LIN28A, LIN9, LIPE, LOX, LRP1, LTA, LTBP4, LY86, LYL1, LYN, MAD2L1, MAFB, MAGEA4, MAGED1, MAP2K1, MAP2K2, MAP2K4, MAP2K6, MAP3K1, MAP3K11, MAP3K12, MAP3K14, MAP3K5, MAP3K9, MAPK1, MAPK14, MAPK3, MAPK8IP1, MAPK9, MAPT, MARK2, MAVS, MAX, MB, MBD1, MBD2, MBD3, MCRS1, MDM2, MDM4, MECP2, MED1, MED13, MED6, MELK, MEN1, MERTK, MET, MFN2, MIF, MITF, MKNK1, MKNK2, MLST8, MLX, MLXIP, MLXIPL, MMP9, MNT, MSLN, MSTN, MT3, MTA1, MTOR, MTPN, MXI1, MYB, MYBL2, MYC, MYCN, MYD88, MYOD1, NCK1, NCK2, NCOA6, NCOR2, NDRG1, NDUFA13, NELFB, NF1, NFATC2, NFE2L2, NFIC, NFIX, NFKB1, NFKB2, NFKBIA, NFYA, NFYB, NFYC, NGF, NGFR, NKX2-3, NLRC5, NMB, NOS2, NOSIP, NOTCH1, NOX4, NPAS3, NPR1, NQO1, NQO2, NR0B2, NR1H3, NR2C2, NR3C1, NR3C2, NRAS, NREP, NRG1, NRG2, NRIP1, NTRK1, NTRK2, NUCLEOLIN, NUPR1, OGA, OGT, OLR1, OMG, OSM, PARP1, PARP9, PAX3, PBRM1, PCBP1, PCGF2, PCM1, PDE3A, PDGFB, PDGFRA, PDX1, PENK, PER1, PER2, PGF, PGR, PHB1, PHF1, PHGDH, PIAS1, PIGA, PIK3CA, PIK3CD, PIK3R1, PIM1, PKD1, PKM, PKNOX1, PLAGL1, PLAU, PLIN3, PLK1, PLK2, PLK3, PML, POLR2A, POSTN, POU2F1, POU5F1, PPARA, PPARD, PPARG, PPARGC1A, PPARGC1B, PPM1A, PPP1R14B, PPP1R15A, PPP3CA, PPP5C, PRDM5, PRDX1, PRKACA, PRKAG3, PRKCA, PRKCB, PRKCD, PRKCE, PRKCZ, PRKDC, PRKG1, PRKN, PRL, PRNP, PROC, PSEN1, PSMB9, PSMC3, PSMD10, PTEN, PTGS2, PTH, PTK2, PTPN11, PTPRR, PTTG1, PTX3, PYHIN1, RAB7A, RAC1, RACK1, RAD51, RAE1, RAF1, RAMAC, RASGRF1, RASSF1, RASSF3, RASSF5, RB1, RBCK1, RBL1, RBL2, RBX1, RCE1, RECK, RECQL5, REL, RELA, RELB, RETN, RFFL, RGS6, RHO, RHOA, RHOB, RHOC, RHOJ, RIGI, RILP, RING1, RNASEH2B, RND3, RNF187, RNF34, ROCK1, RORA, RPL22, RPS6KB1, RRAD, RREB1, RRM2, RRM2B, RTN4, RUNX1, RUNX3, RUVBL1, RUVBL2, RYBP, S100A11, S100A12, S100A6, S100B, S1PR2, SALL2, SAMSN1, SASH1, SAT1, SATB1, SAV1, SCAP, SDC1, SEMA3F, SEMA4D, SERPIND1, SERPINF1, SFRP1, SHH, SHOX, SIK1, SIN3A, SIN3B, SKP2, SLC13A1, SLC29A1, SLC5A8, SLCO1C1, SMAD1, SMAD3, SMAD4, SMAD7, SMARCA1, SMARCA4, SMARCB1, SMARCE1, SMOC2, SNAI1, SNAI2, SOAT1, SOCS1, SOD1, SOX17, SP1, SP2, SP3, SPARC, SPHK1, SPP1, SPRY1, SPRY2, SPTLC2, SRC, SREBF1, SREBF2, SSRP1, ST8SIA1, STAMBP, STAT1, STAT3, STAT4, STAT5A, STAT5B, STING1, STK11, STK4, STUB1, SUB1, SUMO2, TAF4, TAF6, TAGLN, TASP1, TBP, TBX2, TCF3, TCF7L2, TEAD4, TERT, TEX11, TF, TFAM, TFAP2C, TFAP4, TFDP1, TFEB, TFRC, TGFA, TGFB1, TGFB1I1, TGFB2, TGFB3, TGFBR2, TGM2, THBS2, THBS4, THPO, THRB, TICAM1, TIMP1, TLR2, TLR3, TLR4, TLR7, TLR9, TMBIM1, TNC, TNF, TNFAIP3, TNFRSF11A, TNFRSF13B, TNFRSF17, TNFRSF1A, TNFRSF1B, TNFRSF8, TNFSF10, TNFSF11, TNFSF12, TNFSF13, TNFSF13B, TNRC6A, TOB1, TOP2A, TOPBP1, TOPORS, TOR2A, TP53, TP53INP1, TP63, TP73, TPPP2, TRA2B, TRADD, TRAF2, TRAF3IP2, TRAF6, TREM1, TRIB3, TRIM24, TRPV4, TRRAP, TSC2, TSC22D3, TSPYL2, TTC5, TWIST1, TXN, TXNRD1, TYMS, UBA7, UBE2V1, UBE3A, UCHL1, UIMC1, USP11, USP22, UXT, VAV1, VCAM1, VCAN, VEGFA, VEGFD, VGLL3, VHL, VIP, VIPR1, VTN, WNT1, WNT3A, WNT5A, WT1, WTAP, WWOX, YBX1, YEATS4, YY1, YY2, ZBTB16, ZBTB17, ZBTB7A, ZIC1, ZIC2, ZMAT3, ZNF202, ZNF346, ZNF350

Column: 12035_2015_9296_MOESM11_ESM.xls-p10_v_p4_UPSTREAM-Upstream_Regulator
Caption: and P4 to 21 (Table S9) and determined functionally enriched pathways and regulators (Table **S10**)  (XLS 967 kb)
Genes (181): ACLY, ADAM9, ADRA1A, ADRA1D, AGA, APP, ARNT2, ATIC, ATN1, BAG1, BCAP31, BDNF, BICC1, BMP15, CAMK2A, CCND1, CD44, CDH1, CDK1, CDKN1A, CDKN1C, CDKN2A, CDKN3, CLOCK, CNOT6L, COL18A1, CREB1, CREM, CSF2, DICER1, DIO3, DMD, DMP1, DNMT3L, DRAP1, E2F1, E2F2, E2F3, E2F4, E2F6, EDN1, EGFR, EIF4G1, ELAVL4, ELOVL5, EP400, ERBB2, ESRRA, FEZF1, FOXC2, FOXK2, FOXO1, GAL3ST1, GCK, GCM1, GDF11, GH1, GLI1, GPX1, GRIN1, HDAC2, HDAC6, HGF, HOXA10, HOXA13, HRAS, HSP90AA1, HTT, IFI16, IFNG, IGF1R, IGF2, IL2, IL31, IL6, INHA, INSR, IRS1, JUNB, KAT5, KDM5B, KISS1R, KRAS, LMX1B, LPAR3, MAP3K12, MAPT, MCF2, MCM3, MCM4, MED1, MINDY3, MT1H, MTOR, MYB, MYC, MYCT1, MYRF, NME3, NOTCH1, NPAT, NR1I2, NR1I3, NR4A3, NRAS, NRG1, NRIP1, NUPR1, OGA, ORC1, OSM, PFKFB3, PGF, PGR, PLAGL1, PML, PPARD, PPARG, PPARGC1A, PPARGC1B, PPP3CA, PRKAR1A, PRKCE, PRL, PSEN1, RACK1, RALB, RALBP1, RANBP9, RARA, RAX, RB1, RBL1, RBL2, RECK, RNF187, RREB1, RUVBL1, RUVBL2, S100A6, SAP30, SEL1L, SHOX, SIM1, SIRT6, SLCO1C1, SMAD7, SMARCB1, SMOC2, SNAI2, SOCS1, SOX4, SPARC, SPDEF, SREBF1, SRSF1, STAT3, STAT5A, STK11, STK17A, STK4, TBX2, TERT, TFDP1, TGFB1, TGFBR2, TIAM1, TICAM1, TLR4, TNF, TNFSF11, TNFSF13, TNRC6A, TP53, UXT, VAX2, VCL, WNT1, ZDHHC2, ZFP57, ZSCAN10

Column: 12035_2015_9296_MOESM11_ESM.xls-p21_v_p10_UPSTREAM-p
Caption: and P4 to 21 (Table S9) and determined functionally enriched pathways and regulators (Table **S10**)  (XLS 967 kb)
Genes (331): A2M, ABL1, ADCY2, AFF4, AGT, AHR, AKR1B1, AKT1, ALDH1A2, AMD1, ANP32A, APP, AQP11, ARAF, ARHGEF2, ATAD2, ATG7, ATN1, ATP7B, AXIN1, B3GALT1, BACH2, BAX, BCAS3, BDNF, BLNK, BRAF, CALCOCO1, CAPNS1, CAVIN1, CCN1, CCND2, CCND3, CCNDBP1, CCNT1, CD1B, CD28, CD38, CD40LG, CD9, CDC20, CDC25B, CDC45, CDC73, CDH16, CDK20, CDK2AP1, CDK5, CDKN1A, CDX1, CIP2A, CKS1B, CKS2, CNBP, COL18A1, COL7A1, CSDE1, CSF1R, CSF2RA, CSF2RB, CSNK2B, CTNNAL1, CTNNB1, CTR9, CTSB, CUL1, CUX1, CYP1A2, CYP1B1, CYP2C9, DDX17, DDX5, DICER1, DKK1, DMAP1, DNM1L, DPH1, DUSP2, E2F1, E2F3, E2F8, ECT2, EEF1A1, EGF, EGFR, EHF, EIF2AK2, EIF2B1, EIF4E, EIF4H, EPCAM, ERBB2, F2, FBXO31, FBXO4, FGF2, FOXF2, FOXL1, FOXM1, FOXO1, FOXO3, FOXO4, FZD2, FZR1, GAST, GH1, GH2, GLI3, GPC1, GPC3, GPD1, GPER1, GRID2, GTF2I, GTPBP4, H1-3, H1-4, HNF4A, HOXA13, HOXB13, HOXB4, HOXD10, HRAS, HTT, HUNK, IAPP, ID1, IFNG, IFT57, IGF1, IGF2, IGFBP2, IKBKE, IL2RA, IL4, IL5, ILKAP, IMPACT, INHA, IRF1, IRF2, IRF4, IRGM, IRS1, JARID2, JUN, JUNB, JUND, KCNIP3, KCNJ12, KDM4C, KDM5B, KIT, KLHL2, KRAS, LIMK1, LIN28A, LPIN1, LSM10, MAPK3, MAPT, MBD3, MCF2L, MED15, MED26, MEFV, MEIS1, MET, MLXIP, MNT, MOS, MRE11, MSH2, MST1R, MTA1, MTPN, MXD1, MYBL2, MYC, NCK1, NCOA5, NDN, NDUFA13, NEDD8, NFIC, NHERF2, NKX2-3, NME2, NOSIP, NOTCH1, NR1I2, NR1I3, NR2F1, NRIP1, NSMCE3, NTF3, NTRK2, OGA, OMG, PDGFC, PDX1, PES1, PGR, PHIP, PIN1, PITX2, PKM, PLA2G4A, PLAC1, PLAGL1, PMS2, PNN, PNPLA2, PNRC1, POR, POU2AF1, PPARA, PPARD, PPARG, PPP1R15A, PPP2CA, PPP2R5A, PRDM1, PRKACA, PRKAG3, PRL, PSEN1, PSMA2, PSMC4, PSMC5, PSMD6, PTGES3, PTK2, PTOV1, PTPN6, PTPRF, PTPRU, PTTG1, PUF60, PURB, RAC3, RAMAC, RASSF1, RB1, RBBP8, RBCK1, RBL1, RBL2, RBMS1, RBMS3, RFX1, RFX2, RFX3, RFX4, RGS3, RGS6, RNF187, ROCK1, RORA, RORC, RPA2, RPL15, RPL21, RPLP0, RPS20, RRAD, RUVBL2, RXRA, S100A6, SEL1L, SERTAD1, SFRP4, SH2B1, SH3KBP1, SIN3B, SKP2, SLC25A13, SLC9A3, SMAD3, SMAD4, SMARCE1, SMO, SNRK, SNX27, SOD1, SP1, SPTLC2, SRC, SRPK2, SRSF2, STAM, STAM2, STAMBP, STAT3, STX2, TAF4, TCF7L2, TERT, TEX11, TF, TFDP1, TFPI2, TGFA, TGFB1, TGFBR2, THPO, THRB, TMEM8B, TNF, TNFSF13, TNFSF13B, TOP2A, TOR2A, TP53, TSC2, TXNIP, UBTF, URGCP, VAV1, VCAM1, VENTX, VPS26B, WNT1, WNT3A, WNT7A, YBX3, YY1, ZBTB14, ZHX2, ZKSCAN3, ZNF300

Column: 12035_2015_9296_MOESM11_ESM.xls-p21_v_p4_UPSTREAM-Upstream_Regulator
Caption: and P4 to 21 (Table S9) and determined functionally enriched pathways and regulators (Table **S10**)  (XLS 967 kb)
Genes (207): ACOX1, ADAMTS5, AGA, AKT1, APP, ATN1, BNIP3L, CACNA2D1, CACNB1, CAST, CCND1, CCNK, CD24, CD28, CD38, CDK4, CDKN1A, CDKN1C, CDKN2A, CDKN3, CGA, CHFR, CKS1B, COL7A1, CREB1, CREB3L4, CSF2, CTNNB1, DBF4B, DIO3, DMD, DRAP1, E2F1, E2F2, E2F3, E2F4, E2F6, EGF, EHF, EIF4E, EIF4G1, ELOVL5, EP400, EPAS1, ERBB2, ERBB3, ESRRA, ETS1, FASLG, FGF2, FGF4, FLI1, FOXF2, FOXM1, FOXO1, GAST, GATA3, GDF11, GDF2, GDNF, GJA1, GLI1, GLI2, GPX1, H1-2, HBEGF, HDAC4, HES7, HGF, HIC1, HNF4A, HRAS, HSD11B1, HSP90AA1, HTT, IGF1, IGF2, IL11, IL17A, INHA, INHBA, INSR, IRF4, IRS1, KDM5B, KLF15, KLF6, KPNA1, KRAS, LIN28A, LMX1A, LMX1B, LNX2, MAML2, MAML3, MAPK3, MAPT, MCM3, MCM4, MED1, MED6, MIB1, MINDY3, MLX, MLXIP, MRTFA, MTPN, MXD1, MXI1, MYB, MYC, MYCN, MYRF, NCAM1, NDUFA13, NEUROG3, NFATC3, NKX2-3, NOTCH1, NOTCH4, NR1I2, NR1I3, NRAS, NRIP1, NUPR1, OGA, ORC1, OSM, P2RX4, PCGF2, PEX5L, PFKFB3, PGR, PIAS1, POMC, POR, PPARA, PPARD, PPARG, PPARGC1A, PPARGC1B, PPP3CA, PRL, PSMC5, PTEN, PTF1A, RAC1, RARA, RB1, RBL1, RBL2, RECK, RHEB, RHO, RUNX2, RUVBL1, RUVBL2, S100A6, SAP30, SAT1, SERPIND1, SGK1, SKI, SLC29A1, SLCO1C1, SMARCB1, SMOC2, SNCA, SOX4, SPARC, SPDEF, SPI1, SRC, SRF, STAT3, STK11, STMN1, TBX2, TCF3, TCF7, TFAM, TFAP2A, TFDP1, TFEB, TGFA, TGFB1, TGFBR2, TGM2, TLR1, TNFSF13, TOB1, TP53, TRRAP, TSC2, UXT, VAX2, VDR, VHL, WNT1, WNT2, WNT3A, WNT5A, YY1, ZDHHC2, ZFP57, ZMPSTE24, ZNF148

Column: 12035_2015_9296_MOESM4_ESM.xls-bmp4_v_ctx12_UPSTREAM-Upstream_Regulator
Caption: remarkable overlap in the most significant results, including cell cycle and proliferation-associated functions (Table **S3**)  (XLS 1,683 kb)
Genes (401): ABCB6, ABCC8, ACO1, ACOX1, ADAM15, ADRA1A, ADRA1D, ADRB3, AGA, AGO2, AHI1, AK1, ALB, ALDH2, ALOX15, ANKRD17, APH1A, APP, ARHGAP21, ARRB2, ASIP, ATF4, ATF6, ATM, ATN1, ATP7B, ATXN1, AXIN1, BACH1, BAG1, BAK1, BAX, BCL2, BCL2L11, BCL2L12, BMPR1A, BNIP3L, BRCA1, BRD4, BTG2, C3, C5, CAMK2N2, CAMK4, CAPNS1, CBX3, CCL11, CCL13, CCL5, CCND1, CCNE1, CCNK, CD38, CD44, CDC25B, CDC27, CDK12, CDK2, CDK4, CDKN1A, CDKN1C, CDKN2A, CETP, CFB, CFTR, CHEK1, CHFR, CHRM3, CHRM4, CHUK, CLOCK, CNTF, COL6A1, CREB1, CREB3L4, CRKL, CRP, CSF2, CSF3, CTBP1, CUL1, CYP2E1, CYP51A1, DDB2, DMD, DOCK8, DOT1L, DRAP1, DRD1, E2F1, E2F2, E2F3, E2F4, E2F6, E2F7, E2F8, EGFR, EHHADH, EIF2AK2, EIF2AK3, EIF2S1, EIF4E, EIF4G1, ELAVL1, ENG, EP400, EPHB1, EPO, ERBB2, ERG, ERN1, ESR1, ESRRA, ETV1, ETV5, F10, F2, FAM3B, FAS, FGFR1, FGFR2, FGFR3, FHIT, FIGLA, FLI1, FMR1, FN1, FOLR1, FOXL2, FOXM1, FOXO3, FOXO4, GABPA, GABPB1, GATA1, GCG, GCK, GDF2, GFI1, GNA12, GNE, GNRH1, GPC1, GPS2, GPX1, GUSB, H1-1, H1-6, HDAC1, HGF, HIF1A, HNF1A, HNF4A, HOXC6, HRAS, HSD17B4, HSF2, HSP90AA1, HTATIP2, HTT, ICMT, ID3, IFNA2, IFNAR1, IFNB1, IFNE, IFNG, IFNGR1, IFNK, IFNL1, IFRD1, IGF1R, IGF2, IKBKB, IKBKG, IL12A, IL12B, IL17A, IL18, IL1A, IL1B, IL1RN, IL21, IL23A, IL3, IL32, IL6, IL6R, INHA, INSIG2, INSR, IREB2, IRF3, IRF5, IRF7, ITGA2, JAG1, JAK1, KCNJ11, KDM2B, KDM5A, KDM5B, KLF15, KRAS, LAMC1, LATS2, LCK, LIF, LIMS1, LIN28A, LIPG, LMNB1, LRPAP1, LYL1, MAFG, MAP2K2, MAP2K6, MAP2K7, MAP3K7, MAPK12, MAPK13, MAPK14, MAPK8, MAPKAPK2, MAPT, MAVS, MAX, MB, MECOM, MED30, MERTK, MET, MITF, MNT, MOG, MTG1, MXI1, MYBL2, MYC, MYCBP, MYCN, MYD88, NAMPT, NCOA1, NCOA2, NDUFA13, NELFB, NF1, NFATC2, NFE2L2, NFIX, NFKBIA, NFYA, NFYB, NGFR, NKX2-1, NKX2-3, NME1, NR0B2, NR2C2, NR2F1, NR5A2, NRAS, NRF1, NRG1, NRG2, NRIP1, NRP1, NRTN, NTRK2, NUPR1, OGA, PARP9, PAX3, PAX7, PCK1, PCM1, PEX5L, PGR, PIAS2, PIWIL2, PKM, PLAG1, PLK1, PLN, POR, PPARA, PPARD, PPARG, PPARGC1A, PPARGC1B, PPM1A, PPP3CA, PRKAG3, PRKCD, PRKN, PRL, PSEN1, PSEN2, PTEN, PTTG1, PTX3, RAB1B, RAF1, RAPSN, RASSF1, RASSF5, RB1, RBL1, RBL2, RBM5, RBX1, RCE1, RELA, RELN, RETN, RIGI, RNASE2, RORA, RUVBL1, RUVBL2, S100A6, SATB1, SCAP, SCD, SCP2, SDC2, SGK1, SHH, SIN3A, SIN3B, SIRT2, SLC25A4, SLC29A1, SMAD7, SMARCA4, SMARCB1, SMARCD3, SMARCE1, SOAT1, SOCS1, SPARC, SPRY1, SPRY2, SREBF2, STAT1, STAT3, STAT4, STK17A, SUMO2, SUMO3, SYVN1, TAB1, TANK, TBK1, TBX2, TBXT, TCF3, TCOF1, TFAM, TFAP2A, TFDP1, TFEB, TFF2, TFRC, TGFB1, TGFB1I1, TGM2, TICAM1, TLR3, TLR4, TLR7, TNC, TNF, TNFAIP3, TNFRSF11A, TNFSF11, TNFSF13, TNRC6A, TOB1, TOP1, TP53, TP63, TRAF3IP2, TRIB3, TRIM24, TRPV4, TRRAP, TSG101, TWIST2, TYMS, USF1, USP18, VCAN, VEGFA, WNT5A, XBP1, YY1, ZBTB17, ZEB2, ZYX

Column: 12035_2015_9296_MOESM4_ESM.xls-fbs_v_ctx12_UPSTREAM-Upstream_Regulator
Caption: remarkable overlap in the most significant results, including cell cycle and proliferation-associated functions (Table **S3**)  (XLS 1,683 kb)
Genes (434): ABCB6, ABCC8, ACO1, ACOX1, ACTB, ACVR1, ACVRL1, ADAM15, ADCYAP1, ADORA2A, ADRA1A, ADRA1D, AFP, AGA, AGO2, AHI1, AHR, AKR1B1, ALDH2, AMER1, ANGPT2, ANKRD17, APC, APH1A, APP, ARHGAP21, ASIP, ATF4, ATF6, ATM, ATP7B, ATXN1, AXIN1, BAG1, BAG3, BAK1, BCL2L11, BCL2L12, BMPR1A, BNIP3L, BRAF, BRCA1, BRD2, BRD4, C5, CAMK2N2, CAMK4, CASP2, CBX3, CCL13, CCL5, CCN1, CCND1, CCNE1, CCNK, CD14, CD44, CDC25B, CDC27, CDK12, CDK2, CDK4, CDKN1A, CDKN2A, CETP, CFB, CFTR, CHEK1, CHEK2, CHFR, CHRM3, CHUK, CIP2A, CLCN5, CLOCK, CNTF, COL6A1, COMMD1, COPS5, CREB1, CREB3L4, CRKL, CRP, CSF2, CSF3, CTBP1, CUL1, CXCR1, CYP1A1, CYP2E1, CYP51A1, DAB2, DDB2, DDX5, DLL3, DOCK8, DOT1L, DRAP1, DRD1, E2F1, E2F2, E2F3, E2F4, E2F6, E2F7, E2F8, EGFR, EHF, EHHADH, EIF2AK2, EIF2AK3, EIF4E, EIF4G1, ELAVL1, EP400, EPAS1, EPHB1, EPO, ERBB2, ERBB4, ERG, ESR1, ESRRA, ETS1, ETV1, EWSR1, EZH2, EZR, F2, FADD, FAM3B, FAS, FGFR2, FGFR3, FIGLA, FLI1, FOLR1, FOXD3, FOXM1, FOXO3, GABPB1, GATA1, GATA4, GCG, GCLM, GDF2, GDNF, GFI1, GH1, GNA12, GNA15, GNE, GNRH1, GPC1, GPS2, GPX1, GRP, H1-1, H1-2, H1-6, HDAC5, HGF, HHEX, HIF1A, HNF1A, HNF4A, HOXA9, HOXC6, HRAS, HSD17B4, HSF1, HSF2, HSPA5, HTT, ICMT, ID1, ID3, IFNA2, IFNB1, IFNE, IFNG, IFNGR1, IFNK, IFNL1, IFRD1, IGF2, IKBKB, IKBKG, IL11, IL12A, IL12B, IL15, IL17A, IL18, IL1A, IL1B, IL1RN, IL23A, IL24, IL3, IL32, IL6, INHA, INSIG2, INSR, IREB2, IRF3, IRF5, IRF7, JAK1, JAK3, KAT5, KCNJ11, KDM2B, KDM5A, KDM5B, KL, KLF15, KLF5, KRAS, LCK, LIF, LIMS1, LIMS2, LIN28A, LYL1, MAFG, MAP2K2, MAP2K4, MAP2K6, MAP3K7, MAPK1, MAPK10, MAPK12, MAPK8, MAPKAPK2, MAPT, MAVS, MAX, MB, MECOM, MEOX2, MERTK, MET, MITF, MNT, MOG, MT3, MTG1, MTOR, MXI1, MYC, MYCBP, MYCN, MYD88, NACC1, NAMPT, NCK2, NCOA1, NCSTN, NDUFA13, NELFB, NFATC2, NFE2L2, NFIX, NFKBIA, NFYA, NFYB, NGFR, NKX2-1, NKX2-3, NME1, NPPB, NR0B2, NR2C2, NR2F1, NR3C1, NR3C2, NR5A2, NRAS, NRF1, NRG2, NRP1, NTRK1, NUPR1, OGA, ONECUT1, PAF1, PARP9, PAX3, PAX7, PAX8, PCGF2, PCK1, PCM1, PDGFRA, PEX5L, PGR, PHF1, PIAS2, PKM, PLK1, POR, PPARA, PPARGC1A, PPARGC1B, PPM1A, PPM1D, PPP3CA, PRKAG3, PRKCD, PRKN, PRL, PRNP, PSEN1, PSMD10, PTEN, PTF1A, PTGDS, PTGS1, PTTG1, PTX3, RAB1B, RAE1, RAF1, RARA, RASSF1, RASSF3, RASSF5, RB1, RBL1, RBL2, RBM5, RBX1, RCE1, RELA, RNASE2, RNF187, RORA, RPS6KB2, RUNX3, RUVBL1, RUVBL2, S100A6, SAT1, SATB1, SCAP, SCP2, SFRP1, SFTPA1, SHC1, SIN3A, SIN3B, SIRT2, SKP2, SLC25A4, SLC5A8, SMAD7, SMARCA4, SMARCB1, SMARCD3, SMARCE1, SNRK, SOAT1, SOCS1, SOCS3, SOD1, SPARC, SPRY1, SPRY2, SREBF1, SREBF2, STAT4, STK11, STK17A, SUMO3, SUZ12, SYVN1, TAB1, TBX2, TBXT, TCF3, TCOF1, TEX11, TFAM, TFDP1, TFDP2, TFEB, TFF2, TFRC, TGFB1, TGFB1I1, TGM2, THRB, TICAM1, TLR3, TLR4, TLX3, TNC, TNF, TNFRSF11A, TNFRSF13B, TNFRSF1A, TNFRSF1B, TNFSF11, TNFSF13, TOB1, TOP1, TP53, TPPP2, TRAF3IP2, TRH, TRIB3, TRIM24, TRPV4, TRRAP, TSC1, TSC2, TSG101, TWIST2, TXNRD1, TYMS, USP18, VCAN, VEGFA, VHL, WNT1, WNT5A, WT1, WWOX, XBP1, YY1, ZBTB17, ZBTB20
